Source: Rummagene, which extracts columns of genes from supplementary tables. Genes are given as human symbols even where the study used another organism, and not in the table's order.

Genes (20): DNMT1, IGF2, GSS, TP53, MTHFR, DNMT3B, MTR, RASSF1, SHMT2, MAT2A, MTRR, TYMS, FOLR1, DHFR, MLH1, SHMT1, DNMT3A, CBS, MGMT, ACTB
Column: v1.xml-Table_A_1-Gene

Paper: PMC6570572
